Source: Rummagene, which extracts columns of genes from supplementary tables. Genes are given as human symbols even where the study used another organism, and not in the table's order.

Genes (10): ADAR ADARB1 DHX58 DHX9 EIF2AK2 IFIH1 ILF3 RIGI SON STAU1
Column: bmb-58-11-451.nxml-Table_2-Protein

Paper: PMC12665498
